Paper: PMC5183720
Source: Rummagene, which extracts columns of genes from supplementary tables. Genes are given as human symbols even where the study used another organism, and not in the table's order.

Column: Table2.docx-0-Unnamed_0; Table3.docx-0-Unnamed_0
Caption: Differential gene expression in WCH-SK**2**  Click here for additional data file
Genes (27): CCL5, CSF2, CSF3, CXCL8, FN1, ICAM1, IL1B, IL6, LTB, LTBR, MMP1, MMP10, MMP2, MMP9, NFKB1, NFKBIA, NOD2, PYCARD, RIPK2, TGFA, TGFB1, TGFB2, TGFB3, TIMP1, TLR2, TLR6, TSLP

Column: Table1.DOCX-0-Gene
Caption: NuLi-**1**  Click here for additional data file
Genes (38): CCL11, CCL5, CSF2, CSF3, CXCL8, FN1, HPRT1, ICAM1, IL10, IL12A, IL17A, IL1B, IL25, IL33, IL6, LTA, LTB, LTBR, MMP1, MMP10, MMP2, MMP9, NFKB1, NFKBIA, NLRP3, NOD2, PYCARD, RIPK2, TGFA, TGFB1, TGFB2, TGFB3, TIMP1, TLR1, TLR2, TLR6, TNF, TSLP
